Paper: PMC6601215
Source: Rummagene, which extracts columns of genes from supplementary tables. Genes are given as human symbols even where the study used another organism, and not in the table's order.

Column: 144140_1_supp_312073_ppn3kc.xlsx-Sheet1-HSC_Proliferation_Regulation
Caption: Supplemental Table S5
Genes (19): ARIH2, ATXN1L, CD34, CTC1, ETV6, KITLG, MECOM, N4BP2L2, NKAP, PDCD2, RUNX1, SART3, SFRP2, SHB, THPO, WNT1, WNT10B, WNT2B, WNT5A

Column: 144140_1_supp_312073_ppn3kc.xlsx-Sheet1-HSC_Proliferation
Caption: Supplemental Table S5
Genes (14): ARIH2, CD34, CTC1, ETV6, MECOM, NKAP, RUNX1, SART3, SFRP2, SHB, WNT1, WNT10B, WNT2B, WNT5A

Column: 144140_1_supp_312073_ppn3kc.xlsx-Sheet1-HSC_Differentiation
Caption: Supplemental Table S5
Genes (12): ACE, BATF, CDK6, CHD2, ERCC2, HOXB4, MEOX1, SFRP1, SP7, SRF, TAL1, XRCC5

Column: 144140_1_supp_312073_ppn3kc.xlsx-Sheet1-Hematopoietic_Progenitor_Cell_Differentiation_Regulation
Caption: Supplemental Table S5
Genes (82): ACE, ADAR, AGPAT5, ANKLE1, ANLN, ARHGEF7, ARL11, ARMC6, BATF, BMP4, BRAF, CDK6, CEBPD, CHD2, CIAO3, COL24A1, DACT2, DHTKD1, DNAI4, EEF2, EIF2AK2, EML1, ERCC2, ESCO2, FLT3, FOXC1, FST, FSTL3, HEATR9, HERC6, HOXB3, HOXB4, HSPA9, HYAL2, INHBA, JAM3, KCNAB2, KIT, KRT75, MEOX1, MIXL1, MLF1, MMP21, N4BP2L2, NFE2L2, PDGFRA, PLEK, POPDC1, PRRC2C, PSEN1, PTPN6, PTPRC, PTPRZ1, PYGO1, RBM47, REST, RLIG1, RRS1, SERPINB12, SETD1A, SFRP1, SIN3A, SIPA1L3, SLC7A6OS, SLC8A3, SMPD3, SP7, SRF, SSBP3, STON2, TAL1, TENT2, TGFB1, TMEM190, TMEM91, TNFRSF13B, TOP2A, WDR7, XRCC5, ZBTB24, ZFAT, ZNF784

Column: 144140_1_supp_312073_ppn3kc.xlsx-Sheet1-Hematopoietic_Progenitor_Cell_Differentiation
Caption: Supplemental Table S5
Genes (59): ADAR, AGPAT5, ANLN, ARHGEF7, ARL11, ARMC6, BMP4, CEBPD, CIAO3, COL24A1, DACT2, DHTKD1, DNAI4, EEF2, EML1, ESCO2, FST, FSTL3, HEATR9, HERC6, HOXB3, HYAL2, INHBA, KCNAB2, KRT75, MIXL1, MMP21, PDGFRA, PLEK, POPDC1, PRRC2C, PSEN1, PTPN6, PTPRC, PTPRZ1, PYGO1, RBM47, REST, RLIG1, RRS1, SERPINB12, SFRP1, SIN3A, SIPA1L3, SLC7A6OS, SLC8A3, SMPD3, SSBP3, STON2, TENT2, TGFB1, TMEM190, TMEM91, TNFRSF13B, TOP2A, WDR7, ZBTB24, ZFAT, ZNF784

Column: 144140_1_supp_312073_ppn3kc.xlsx-Sheet1-CMP_Proliferation
Caption: Supplemental Table S5
Genes (7): CEACAM1, FBXO4, FLT3, GSTP1, ITPKB, NR4A3, UNCX

Column: 144140_1_supp_312073_ppn3kc.xlsx-Sheet1-Erythrocyte_Differentiation_Regulation
Caption: Supplemental Table S5
Genes (93): ACIN1, ACVR1B, ACVR2A, ADAR, ADD1, AHSP, ALAS2, ANKRD54, ARID4A, ARNT, ATP5IF1, BCL6, BMP4, CASP3, CEBPG, DMTN, DNASE2, DYRK3, EPAS1, EPB42, EPO, ERCC2, ETS1, ETV2, FLVCR1, FOXO3, G6PD, GATA1, GATA2, GATA3, HBZ, HCLS1, HIF1A, HIPK2, HMGB2, HOXA5, HSPA9, IKZF1, INHA, INHBA, INPP5D, ISG15, JAK2, JAK3, JMJD6, KIT, KLF1, KLF13, KLF2, KMT2E, L3MBTL3, LDB1, LYN, MAEA, MAFB, MAPK11, MAPK14, MB, MED1, NCKAP1L, NFE2L1, PKNOX1, PRMT1, PTBP3, PTPN2, RB1, RBFOX2, RHAG, RPS14, RPS19, SENP1, SFXN1, SLC11A2, SLC25A38, SMAD5, SMAP1, SOX6, SP3, SPI1, SRF, STAT1, STAT3, STAT5B, TAL1, TGFBR3, THRA, TMOD3, TRIM10, VEGFA, ZFP36, ZFP36L1, ZFPM1, ZNF16

Column: 144140_1_supp_312073_ppn3kc.xlsx-Sheet1-Erythrocyte_Differentiation
Caption: Supplemental Table S5
Genes (41): ACIN1, ADAR, ADD1, AHSP, ALAS2, ATP5IF1, BMP4, CASP3, DNASE2, DYRK3, EPAS1, EPO, ETV2, FLVCR1, GATA1, GATA3, HCLS1, HIPK2, HSPA9, IKZF1, INHA, INHBA, JAK2, JAK3, KIT, KLF1, KMT2E, LYN, NFE2L1, PKNOX1, PTPN2, RPS14, RPS19, SFXN1, SLC25A38, SMAD5, SPI1, TAL1, THRA, TRIM10, ZFPM1

Column: 144140_1_supp_312073_ppn3kc.xlsx-Sheet1-MEGA_Differentiation_Regulation
Caption: Supplemental Table S5
Genes (31): ABI1, CDKN2B, CIB1, EP300, FLI1, GABPA, GATA1, GATA2, H4C16, HMGB2, IL11, KIT, MED1, MEIS1, PF4, PIP4K2A, PRMT1, PTPN11, PTPN6, RAB7B, SCIN, SP3, SRF, TAL1, TESC, THPO, VPS33B, WASF2, ZFPM1, ZNF16, ZNF385A

Column: 144140_1_supp_312073_ppn3kc.xlsx-Sheet1-MEGA_Development
Caption: Supplemental Table S5
Genes (15): ABI1, EP300, FLI1, KIT, MED1, MEIS1, PIP4K2A, PTPN11, PTPN6, SRF, TAL1, VPS33B, WASF2, ZFPM1, ZNF385A

Column: 144140_1_supp_312073_ppn3kc.xlsx-Sheet1-MEGA_Differentiation
Caption: Supplemental Table S5
Genes (7): CDKN2B, GATA1, IL11, SP3, TAL1, TESC, ZFPM1

Column: 144140_1_supp_312073_ppn3kc.xlsx-Sheet1-Granulocyte_Differentiation_Regulation
Caption: Supplemental Table S5
Genes (28): ADIPOQ, C1QC, CBFA2T3, CEACAM1, CEBPA, CSF2, CSF3, CUL4A, GATA1, GATA2, HAX1, HCLS1, IL25, IL5, INPP5D, JAGN1, L3MBTL3, LEF1, NKAP, RARA, RUNX1, SP3, SPI1, TAL1, TESC, TRIB1, ZBTB46, ZFPM1

Column: 144140_1_supp_312073_ppn3kc.xlsx-Sheet1-Granulocyte_Differentiation
Caption: Supplemental Table S5
Genes (8): CBFA2T3, CEBPA, CSF3, L3MBTL3, NKAP, SP3, SPI1, ZFPM1

Column: 144140_1_supp_312073_ppn3kc.xlsx-Sheet1-Cell_Cycle
Caption: Supplemental Table S5
Genes (246): ACTR8, AHR, ANAPC13, APEX2, APPL1, APPL2, ARF6, ARL8A, ARL8B, ATR, AVPI1, BABAM1, BABAM2, BANP, BEX2, BIRC6, BLCAP, BOD1, BOD1L2, BRCC3, BRD7, CABLES1, CABLES2, CAMK1, CASP8AP2, CCAR1, CCAR2, CCDC124, CCL2, CCND2, CCND3, CCNDBP1, CCNG1, CCNG2, CCNK, CCNO, CCNT1, CCNT2, CCPG1, CCSAP, CD2AP, CDC20, CDC73, CDCA2, CDCA3, CDK20, CDK2AP1, CDK5, CENPV, CETN1, CHAF1A, CHAF1B, CHEK1, CHTF18, CINP, CLTA, CREBL2, CSNK1A1, CTCFL, CUL4B, CUZD1, CYLD, DAB2IP, DBF4B, DCLRE1A, DIXDC1, DMTF1, DTYMK, DYNC1LI1, DYNLT3, E2F2, E2F3, EGFL6, EID1, ENTR1, ERBIN, ERF, ERH, ESCO2, EVI5, FAM32A, FIGN, FSD1, GAK, GMNC, GNAI1, GNAI2, GNAI3, GPER1, GPS1, GPS2, GSPT2, HACE1, HCFC1, HELLS, HJURP, HMCN1, HMG20B, IKZF1, ING1, INSM1, JAG2, KATNA1, KATNB1, KCTD11, KLHL21, KLHL42, KLK10, KMT5A, KRT18, LIG3, LIG4, LIN37, LIN52, LIN54, LIN9, LLGL2, LMLN, LRRCC1, LZTS2, MAEA, MAP3K8, MAPK1, MAPK13, MAPK3, MAPK4, MAPK6, MAPK7, MAPRE2, MAPRE3, MARK4, MARVELD1, MCIDAS, MCTS1, MICAL3, MIS18A, MIS18BP1, MISP, MPLKIP, MRPL41, MYOG, NASP, NCAPG2, NEDD9, NEK1, NOLC1, NR3C1, NSMCE2, OIP5, PARD3, PARD3B, PARD6B, PARD6G, PCNP, PDCD2L, PELO, PFDN1, PIM1, PIM3, PIMREG, PIN1, PKN2, PLK5, POC5, PPP1CA, PPP1R1C, PRKCD, PRKCE, PRPF40A, PRR5, PTP4A1, PYHIN1, RABGAP1, RACK1, RASSF2, RASSF4, RB1CC1, RBBP4, RBL1, RBM38, RCBTB1, RGS2, RHNO1, RIF1, RINT1, RNF8, RPS6KA1, RPS6KA3, RUVBL1, SAC3D1, SENP5, SIAH1, SIAH2, SIK1, SMARCB1, SMPD3, SPAG8, SPDYC, SPECC1L, SPIN2A, SPIN2B, SPOUT1, SRC, STEAP3, STK10, STOX1, SUPT5H, SUV39H1, SUV39H2, TACC1, TAF1, TENT4B, TERF2, TET2, THAP1, THAP5, TLK1, TLK2, TMEM250, TMPRSS11A, TP53BP2, TRIM21, TRIOBP, TRNP1, TSPYL2, TTC28, TUSC2, TXLNG, TXNIP, TXNL4A, TXNL4B, UBE2I, UHRF1, UHRF2, URGCP, USP16, USP2, USP22, USP39, USP44, USP9X, WTAP, ZC3HC1, ZFYVE19, ZMYND11, ZNF16

Column: 144140_1_supp_312073_ppn3kc.xlsx-Sheet1-Cell_Cycle_DNA_Replication
Caption: Supplemental Table S5
Genes (39): ATRX, BCL6, BRCA2, CDC45, CDC7, CDT1, CHEK2, DACH1, DBF4B, DNA2, DONSON, E2F7, E2F8, FBXW7, FGFR1, GINS1, GINS2, GMNN, INO80, LIG1, MRE11, ORC3, PCNA, RAD51, RPA4, RTEL1, RTF2, SENP2, SLBP, SMC1A, SMC3, STAG2, TERF1, TERF2, TIPIN, UPF1, WIZ, ZNF830, ZPR1

Column: 144140_1_supp_312073_ppn3kc.xlsx-Sheet1-DNA_Damage_Response
Caption: Supplemental Table S5
Genes (36): CUL4A, CUL4B, DDB1, DNAJA1, DTL, HMGA2, MRPS11, MRPS26, MRPS35, MRPS9, PARP1, PCNA, PNKP, POLD1, POLD2, POLD3, POLD4, RAD18, RBX1, RFC1, RFC2, RFC3, RFC4, RFC5, RPA1, RPA2, RPA3, RPS27A, RPS3, SOX4, UBA52, UBB, UBC, UBE2B, USP1, ZBTB32

Column: 144140_1_supp_312073_ppn3kc.xlsx-Sheet1-WNT_Signaling_Pathway
Caption: Supplemental Table S5
Genes (178): AMER1, AMER2, AMER3, AMOTL1, AMOTL2, APC, APC2, APCDD1, ARL6, AXIN1, AXIN2, BCL7B, BRD7, BTRC, CALCOCO1, CCAR2, CCDC88C, CCN4, CCNE1, CCNY, CD24, CDC73, CDK14, CELA1, CELSR2, CPE, CPZ, CSNK1A1, CSNK1A1L, CSNK1D, CSNK1E, CSNK1G1, CSNK1G2, CSNK1G3, CSNK2A1, CSNK2A2, CSNK2B, CTNNB1, CTNNBIP1, CTNND1, CTNND2, CTR9, CUL1, CUL3, CXXC4, CYLD, DAB2, DACT1, DACT3, DDB1, DDIT3, DDX3X, DKK2, DKK3, DKK4, DRAXIN, DRD2, DVL2, DVL3, ETV2, FBXW11, FBXW4, FERMT2, FRZB, FZD4, FZD9, GRK5, GRK6, GSK3A, GSK3B, HBP1, HHEX, HIC1, HMGXB4, INVS, KLHL12, KREMEN1, KREMEN2, LDB1, LEF1, LEO1, LGR6, LRP5, LRP6, LRRFIP2, LZTS2, MACF1, MARK1, MARK2, MCC, MESD, NDP, NDRG2, NHERF1, NKD1, NKD2, NOTUM, NPHP3, NXN, PAF1, PIAS4, PITX2, PLCG2, PORCN, PPM1A, PRKAA1, PRKAA2, PYGO1, RBX1, RNF138, RNF146, RNF43, RPS27A, RSPO1, RSPO2, RSPO3, RSPO4, RTF1, RYK, SENP2, SFRP4, SFRP5, SKIC8, SKP1, SNX3, SOST, SOSTDC1, SPIN1, STRN, TAX1BP3, TGFB1I1, TLE1, TLE2, TLE3, TLE4, TLE5, TMEM131L, TMEM198, TMEM88, TNIK, TNKS, TNKS2, TRABD2A, TRABD2B, UBA52, UBB, UBC, USP34, VAX2, VPS26A, VPS29, VPS35, WIF1, WLS, WNT1, WNT10A, WNT10B, WNT11, WNT16, WNT2, WNT2B, WNT3, WNT3A, WNT4, WNT5A, WNT5B, WNT6, WNT7A, WNT7B, WNT8A, WNT8B, WNT9A, WNT9B, WWOX, XIAP, ZBED3, ZBTB33, ZRANB1

Column: 144140_1_supp_312073_ppn3kc.xlsx-Sheet1-Canonical_WNT_Signaling_Pathway
Caption: Supplemental Table S5
Genes (79): APC, AXIN1, BCL9, BCL9L, CCND1, CDC42, CDH3, CHD8, CTNNB1, DISC1, DIXDC1, DVL1, DVL2, DVL3, EGF, FGF8, FZD1, FZD2, FZD3, FZD4, FZD5, FZD7, FZD8, GLI1, GSK3B, HOXB9, KDM6A, KLF4, LEF1, LRP5, LRP6, LRRK2, MED12, MYC, MYH6, NDP, NKX2-5, NR4A2, OTULIN, PORCN, PROP1, PSEN1, PTEN, PTK7, PTPRU, PYGO2, RARG, RYK, RYR2, SDC1, SFRP1, SHH, SMAD3, SNAI2, SOX17, SOX4, STK11, TBL1X, TBL1XR1, TBXT, TCF7, TCF7L1, TCF7L2, UBE2B, WNT1, WNT10B, WNT11, WNT2, WNT2B, WNT3, WNT3A, WNT4, WNT5A, WNT7A, WNT7B, WNT8A, WNT9A, WNT9B, ZNRF3

Column: 144140_1_supp_312073_ppn3kc.xlsx-Sheet1-Positive_Regulation_of_WNT
Caption: Supplemental Table S5
Genes (118): AMER1, ASPM, AXIN1, AXIN2, BAMBI, BMAL1, CAPRIN2, CAV1, CCAR2, COL1A1, CSNK1D, CTDNEP1, DAPK3, DIXDC1, DKK2, DLX5, DVL1, DVL2, EDA, FGF10, FGF9, FGFR2, FZD9, GPRC5B, ILK, JUP, LGR4, LGR5, LGR6, LRP6, LRRK1, LRRK2, NAIP, NFKB1, NLE1, NRARP, PIN1, PSMA1, PSMA2, PSMA3, PSMA4, PSMA5, PSMA6, PSMA7, PSMA8, PSMB1, PSMB10, PSMB11, PSMB2, PSMB3, PSMB4, PSMB5, PSMB6, PSMB7, PSMB8, PSMB9, PSMC1, PSMC2, PSMC3, PSMC4, PSMC5, PSMC6, PSMD1, PSMD10, PSMD11, PSMD12, PSMD13, PSMD14, PSMD2, PSMD3, PSMD4, PSMD5, PSMD6, PSMD7, PSMD8, PSMD9, PSME1, PSME2, PSME3, PSME4, PSMF1, RNF146, RNF220, ROR2, RPS27A, RSPO1, RSPO2, RSPO3, SEM1, SFRP1, SFRP2, SFRP4, SMURF2, SOX4, SRC, SULF2, TMEM198, TNKS, TNKS2, TRPM4, UBA52, UBB, UBC, UBR5, USP34, VPS35, WLS, WNT1, WNT10B, WNT2, WNT2B, WNT3A, WNT4, WNT5A, WNT7A, XIAP, YAP1, ZBED3

Column: 144140_1_supp_312073_ppn3kc.xlsx-Sheet1-Negative_Regulation_of_WNT
Caption: Supplemental Table S5
Genes (161): AMER1, AMER2, ANKRD6, APC, APC2, APOE, AXIN1, AXIN2, BICC1, BMP2, CAV1, CDH2, CHD8, CSNK1A1, CTHRC1, CTNND1, CUL3, CYLD, DAB2, DAB2IP, DACT1, DACT3, DDIT3, DKK1, DKK2, DKK3, DKK4, DRAXIN, DVL1, DVL2, DVL3, EGR1, FERMT1, FOXO1, FOXO3, FRZB, FUZ, FZD6, G3BP1, GLI1, GLI3, GPC3, GREM1, GSK3A, GSK3B, HDAC1, HECW1, IGFBP1, IGFBP2, IGFBP4, IGFBP6, INVS, ISL1, JADE1, KLHL12, KREMEN1, KREMEN2, LATS1, LATS2, LEF1, LIMD1, LRP4, LRP6, LZTS2, MAD2L2, MAPK14, MCC, MLLT3, NKD1, NKD2, NKX2-5, NOG, NOTCH1, NOTUM, NPHP3, NPHP4, PFDN5, PRICKLE1, PRKN, PSMA1, PSMA2, PSMA3, PSMA4, PSMA5, PSMA6, PSMA7, PSMA8, PSMB1, PSMB10, PSMB11, PSMB2, PSMB3, PSMB4, PSMB5, PSMB6, PSMB7, PSMB8, PSMB9, PSMC1, PSMC2, PSMC3, PSMC4, PSMC5, PSMC6, PSMD1, PSMD10, PSMD11, PSMD12, PSMD13, PSMD14, PSMD2, PSMD3, PSMD4, PSMD5, PSMD6, PSMD7, PSMD8, PSMD9, PSME1, PSME2, PSME3, PSME4, PSMF1, PTPRO, RAPGEF1, RBX1, ROR2, RPS27A, SCYL2, SDHAF2, SEM1, SFRP1, SFRP2, SFRP4, SFRP5, SHH, SIAH2, SNAI2, SOST, SOSTDC1, SOX10, SOX17, SOX2, SOX9, STK3, STK4, TCF7L2, TLE2, TLE5, TMEM131L, TMEM64, TMEM88, UBA52, UBB, UBC, WNT11, WNT4, WNT5A, WNT5B, WWTR1, ZNRF3

Column: 144140_1_supp_312073_ppn3kc.xlsx-Sheet1-MAPK_Activity_Regulation
Caption: Supplemental Table S5
Genes (337): ADAM8, ADAM9, ADIPOQ, ADORA1, ADORA2B, ADRA2A, ADRA2B, ADRA2C, AGER, AIDA, AJUBA, AKAP13, ALK, APOE, ARAF, ARHGEF5, ARRB1, AVPI1, AXIN1, BIRC7, BMP2, BMP4, BMP7, BRAF, C1QTNF2, C5, C5AR1, CARTPT, CAV1, CAV3, CBLC, CCL19, CD24, CD300A, CD40, CD40LG, CD74, CD81, CDK1, CDK12, CDK5RAP3, CHRNA7, CRIPTO, CRK, CRKL, CSK, CSPG4, CXCL17, CXCR4, DAB2IP, DAXX, DBNL, DIRAS1, DIRAS2, DKK1, DNAJA1, DRD4, DTNBP1, DUSP1, DUSP10, DUSP14, DUSP16, DUSP18, DUSP19, DUSP2, DUSP21, DUSP22, DUSP3, DUSP4, DUSP5, DUSP6, DUSP7, DUSP8, DUSP9, DVL2, DVL3, EDN1, EDN3, EFNA1, EGF, EGFR, EIF2AK2, ELANE, EPGN, EPHA4, ERBB2, ERCC6, ERN1, ERN2, ERP29, EZH2, F2R, FCER1A, FGD2, FGF1, FGF10, FGF16, FGF18, FGF2, FGFR1, FLT1, FLT3, FPR1, FRS2, FZD10, FZD4, FZD5, FZD8, GADD45A, GADD45B, GADD45G, GBA1, GH1, GHR, GHRL, GNAI2, GNG3, GPS1, GPS2, GRM1, GRM4, GSTP1, HACD3, HGF, HGS, HIPK3, HMGCR, HRAS, HTR2A, HTR2B, HYAL2, IGF1, IGF1R, IKBKG, IL1B, ILK, INPP5K, INSR, IQGAP1, IQGAP3, IRAK1, IRAK2, IRAK3, ITGA1, JAK2, KARS1, KIDINS220, KIT, KITLG, KRAS, LAMTOR2, LAMTOR3, LAX1, LPAR1, LPAR3, LRRK2, LYN, MADD, MAGED1, MAP2K1, MAP2K2, MAP2K3, MAP2K4, MAP2K5, MAP2K6, MAP2K7, MAP3K1, MAP3K10, MAP3K11, MAP3K12, MAP3K13, MAP3K14, MAP3K15, MAP3K2, MAP3K20, MAP3K21, MAP3K3, MAP3K4, MAP3K5, MAP3K6, MAP3K7, MAP3K7CL, MAP3K8, MAP3K9, MAP4K1, MAP4K2, MAP4K3, MAP4K5, MAPK1, MAPK10, MAPK11, MAPK12, MAPK13, MAPK14, MAPK15, MAPK3, MAPK4, MAPK6, MAPK7, MAPK8, MAPK8IP1, MAPK8IP3, MAPK9, MAPKAPK2, MAPKAPK3, MAPKAPK5, MBIP, MDFIC, MIF, MOS, MST1R, MUC20, MUL1, NEK10, NF1, NGF, NLK, NOD1, NOD2, NOX4, NRG1, NRK, NTF3, NTRK1, NTRK3, NUP62, P2RX7, PAK1, PAK3, PAQR3, PDCD10, PDCD4, PDE5A, PDE6G, PDE6H, PDGFA, PDGFB, PDGFC, PDGFD, PDGFRB, PEA15, PIK3CB, PIK3CG, PIK3R5, PIK3R6, PKN1, PLA2G1B, PLCE1, PLCG1, PPEF2, PPP2CA, PPP2R1A, PRKAA1, PRKCD, PROK1, PROK2, PSEN1, PTK2B, PTPN1, PTPN11, PTPN22, PTPN6, PTPRJ, RAF1, RAP1A, RAPGEF1, RASGRP1, RGS14, RGS2, RGS3, RGS4, RIPK1, RIPK2, ROR2, RPS27A, RPS3, S100A12, S1PR2, SAA1, SASH1, SERPINB3, SFRP1, SFRP2, SHC1, SHC2, SMPD1, SNF8, SOD1, SORL1, SPAG9, SPRED1, SPRED2, SPRY1, SPRY2, SRC, STK38, SYK, TAB1, TAB2, TAB3, TAOK2, TAOK3, TENM1, TGFA, TGFB1, TGFB3, TGFBR1, THBS1, TIAM1, TLR4, TLR6, TLR9, TNF, TNFRSF11A, TNFSF11, TNIK, TP73, TPD52L1, TRAF2, TRAF6, TRAF7, TRIB1, TRIB2, TRIB3, TSG101, UBA52, UBB, UBC, UBE2N, UBE2V1, UCHL1, VANGL2, VEGFA, WNT5A, WNT7B, ZEB2, ZNF675

Column: 144140_1_supp_312073_ppn3kc.xlsx-Sheet1-Activation_of_MAPK_Activity
Caption: Supplemental Table S5
Genes (108): ADORA2B, ALK, ARRB1, AVPI1, BMP2, C1QTNF2, C5, C5AR1, CD74, CD81, CDK1, CHRNA7, CRIPTO, CSPG4, CXCL17, CXCR4, DRD4, DUSP5, DUSP6, DUSP7, DUSP9, EFNA1, EGF, EPGN, ERP29, FGF1, FGF10, FGF2, FPR1, FRS2, GHR, GHRL, GNG3, GRM1, GRM4, HGF, IGF1, IKBKG, IL1B, INSR, IQGAP3, IRAK1, IRAK2, ITGA1, KARS1, KIT, LPAR1, LPAR3, LRRK2, MADD, MAP2K1, MAP2K2, MAP2K3, MAP2K5, MAP2K6, MAP3K11, MAP3K2, MAP3K7, MAPK1, MAPK10, MAPK11, MAPK14, MAPK3, MAPKAPK2, MAPKAPK3, MAPKAPK5, MOS, MUC20, NOD1, NOD2, NRG1, NTF3, NTRK3, P2RX7, PAK3, PDE6G, PDE6H, PEA15, PIK3CB, PLA2G1B, PLCE1, PRKAA1, PROK1, PROK2, PTPN11, RIPK2, RPS27A, S1PR2, SAA1, SHC1, SHC2, SOD1, TAB1, TAB2, TAB3, TGFA, TGFB3, THBS1, TLR4, TNF, TP73, TRAF6, UBA52, UBB, UBC, UBE2N, UBE2V1, WNT5A

Column: 144140_1_supp_312073_ppn3kc.xlsx-Sheet1-PI3K_Signaling_Regulation
Caption: Supplemental Table S5
Genes (163): AGT, AKT1, ANGPT1, BECN1, BTC, C1QBP, CAT, CBL, CCL5, CD19, CD28, CD80, CD86, CEACAM1, CRYBA1, CSF3, DAB2IP, DCN, DIPK2A, EDN1, EGF, EGFR, ENTPD5, ERBB2, ERBB3, ERBB4, EREG, F2, F2R, F2RL1, FBXL2, FGF1, FGF10, FGF16, FGF17, FGF18, FGF19, FGF2, FGF20, FGF22, FGF23, FGF3, FGF4, FGF5, FGF6, FGF7, FGF8, FGF9, FGFR1, FGFR2, FGFR3, FGFR4, FGR, FLT1, FLT3, FRS2, FSHR, FYN, GAB1, GATA3, GH1, GPER1, GRB2, HAX1, HBEGF, HCLS1, HCST, HGF, HTR2A, HTR2B, ICOS, IER3, IGF1, IGF1R, IL18, INS, IRS1, IRS2, JAK2, KDR, KIT, KITLG, KL, KLB, KLF4, LCK, LEP, LTK, MAPK1, MAPK3, MET, MYDGF, MYOC, NCF1, NEDD4, NF1, NHERF1, NKX3-1, NLRC3, NRG1, NRG2, NRG4, NTRK2, NYAP1, NYAP2, PDGFA, PDGFB, PDGFC, PDGFD, PDGFRA, PDGFRB, PIK3AP1, PIK3CA, PIK3CB, PIK3CD, PIK3CG, PIK3IP1, PIK3R1, PIK3R2, PIK3R5, PIK3R6, PIP4K2A, PIP4K2B, PIP4K2C, PIP5K1A, PIP5K1B, PIP5K1C, PLEKHA1, PLXNB1, PPARD, PPP1R16B, PPP2R5B, PPP2R5C, PREX2, PRR5, PRR5L, PTEN, PTK2, PTPN11, PTPN13, PTPN6, RASGRP1, RELN, RGL2, SELP, SEMA4D, SERPINA12, SERPINE2, SIRT1, SIRT2, SOX9, STAMBP, TEK, TGFB2, TRAT1, TSC2, TWIST1, TYRO3, UBE3A, UNC5B, VAV1, WNT16, ZFP36L1

Column: 144140_1_supp_312073_ppn3kc.xlsx-Sheet1-PI3K_Signaling
Caption: Supplemental Table S5
Genes (27): AKT1, C1QBP, EDN1, ERBB2, ERBB3, GATA3, HTR2A, HTR2B, IGF1, IGF1R, IRS1, LTK, NF1, NYAP1, NYAP2, PIK3CB, PIK3CD, PIK3CG, PIK3R1, PIK3R2, PIK3R5, PIK3R6, PLEKHA1, PREX2, SIRT2, TYRO3, ZFP36L1

Column: 144140_1_supp_312073_ppn3kc.xlsx-Sheet1-PLC_Activity_Regulation
Caption: Supplemental Table S5
Genes (66): ABL1, ABL2, ADCYAP1R1, ADORA1, ADRA1A, AGT, ANG, AVPR1A, AVPR1B, BDKRB2, BICD1, C5AR1, CASR, CCKBR, CCL5, CCR1, CCR5, CHRM1, CHRM3, CHRM5, EDNRA, EGFR, ESR1, F2RL2, FGF2, FGFR1, FLT1, GNA15, GNAQ, GPR55, HTR2A, HTR2B, ITK, KIT, LPAR1, LPAR2, NMUR1, NOTUM, PDGFRA, PDGFRB, PDIA3, PLCB1, PLCB2, PLCB3, PLCB4, PLCD1, PLCD3, PLCD4, PLCE1, PLCG1, PLCG2, PLCH1, PLCH2, PLCL1, PLCL2, PLCZ1, PLD4, PRKCD, PRKCE, PTAFR, PTH, RASGRP1, RASGRP4, S1PR4, SELE, TXK

Column: 144140_1_supp_312073_ppn3kc.xlsx-Sheet1-PLC_Activity
Caption: Supplemental Table S5
Genes (30): ADORA1, BDKRB2, CASR, CCKBR, CCL5, CCR1, CCR5, CHRM1, CHRM3, CHRM5, EDNRA, F2RL2, NOTUM, PDIA3, PLCB1, PLCB2, PLCB3, PLCB4, PLCD1, PLCD3, PLCD4, PLCE1, PLCG1, PLCG2, PLCH1, PLCH2, PLCL1, PLCL2, PLCZ1, PLD4

Column: 144140_1_supp_312073_ppn3kc.xlsx-Sheet1-Oxidoreductase_Activity
Caption: Supplemental Table S5
Genes (99): ADI1, AIFM3, AKR1C8, APEX1, C20orf96, CFAP61, CHM, CHML, CYB561, CYB561A3, CYB5R1, CYB5R3, CYB5R5, CYP1A1, CYP1A2, CYP24A1, CYP2C19, CYP2C9, CYP2D6, CYP2E1, CYP3A4, CYP3A5, DCT, DHRS1, DHRS11, DHRS12, DHRS13, DHRS4L2, DHRS7, DHRS7B, DHRSX, ENOX1, ERO1A, ERO1B, ETFA, ETFDH, F8, FADS1, FADS3, FADS6, FAR1, FAR2, FAXDC2, FDFT1, FOXRED1, FOXRED2, GDI1, GDI2, GFOD1, GFOD2, GSTO1, GSTO2, HR, HSD11B1L, HSD17B13, HSD17B6, HSDL2, HTATIP2, IYD, KDM1A, KIAA1191, LTAP1, MMACHC, MTO1, NBPF1, NBPF10, NBPF11, NBPF20, NBPF8, NDOR1, NDUFAF5, NQO2, NRF1, OSGIN1, OSGIN2, OXNAD1, OXR1, PDIA5, PDPR, PYROXD1, PYROXD2, RDH14, RETSAT, RFESD, RTN4IP1, SCCPDH, SCD, SCD5, SDR39U1, SELENON, SESN3, SNCA, SUMF1, TECR, TECRL, TYRP1, VAT1, VAT1L, WWOX

Column: 144140_1_supp_312073_ppn3kc.xlsx-Sheet1-Hemoglobin_Complex
Caption: Supplemental Table S5
Genes (11): AHSP, CYB5R3, HBA1, HBB, HBD, HBE1, HBG1, HBG2, HBM, HBQ1, HBZ

Column: 144140_1_supp_312073_ppn3kc.xlsx-Sheet1-Heme_Biosynthetic_Pathway
Caption: Supplemental Table S5
Genes (20): ALAD, ALAS1, ALAS2, ATP5IF1, COX10, COX15, CPOX, FECH, FXN, HMBS, IBA57, NFE2L1, PPOX, SLC11A2, SLC25A38, SLC25A39, TMEM14C, TSPO, UROD, UROS

Column: 144140_1_supp_312073_ppn3kc.xlsx-Sheet1-Humoral_Immune_Response
Caption: Supplemental Table S5
Genes (56): AIRE, BCL2, BLNK, BST1, BST2, CCL2, CCR6, CD28, CD83, EBI3, FOXJ1, GATA3, GPI, GPR183, IFNA1, IFNA10, IFNA14, IFNA16, IFNA17, IFNA2, IFNA21, IFNA4, IFNA5, IFNA6, IFNA7, IFNA8, IFNB1, IFNE, IFNG, IFNK, IFNW1, IL6, IL7, LTA, LTF, LY86, MEF2C, MNX1, MS4A1, NOTCH1, PAX5, PDCD1, POU2AF1, POU2F2, PSMB10, RBPJ, SH2D1A, ST6GAL1, TFE3, TFEB, TNF, TNFRSF21, TRAF3IP2, TREM1, TREM2, YTHDF2

Column: 144140_1_supp_312073_ppn3kc.xlsx-Sheet1-Innate_Immune_Response
Caption: Supplemental Table S5
Genes (383): ABL1, ABL2, ADAM15, ADAR, ADARB1, AGER, AIM2, AKAP8, AKIRIN2, ANKHD1, ANKHD1-EIF4EBP3, ANKRD17, ANXA1, APCS, APOBEC3A, APOBEC3B, APOBEC3C, APOBEC3D, APOBEC3F, APOBEC3G, APOBEC3H, APOL1, APP, ARHGEF2, ATG12, ATG5, AXL, B2M, BCL10, BLK, BMX, BPIFA1, BPIFB3, BST2, BTK, C1QA, C1QB, C1QBP, C1QC, C1R, C1RL, C2, C4A, C4B, C4BPA, C4BPB, C6, CACTIN, CAPZA1, CAPZA2, CARD9, CASP4, CD14, CD180, CD1D, CD209, CD244, CD300E, CD300LB, CD46, CD55, CD6, CD84, CFI, CGAS, CHGA, CHID1, CHUK, CLEC10A, CLEC4A, CLEC4C, CLEC4D, CLEC4E, CLEC4M, CLEC5A, CLEC6A, CLEC7A, CLU, CNPY3, COLEC12, CORO1A, CR1, CR2, CRCP, CRISP3, CSF1, CSF1R, CSK, CYBA, CYBB, CYLD, DAB2IP, DDX3X, DDX60, DEFA4, DEFB1, DEFB104A, DEFB105A, DEFB106A, DEFB107A, DEFB108B, DEFB110, DEFB112, DEFB113, DEFB114, DEFB115, DEFB116, DEFB118, DEFB119, DEFB121, DEFB123, DEFB124, DEFB125, DEFB126, DEFB127, DEFB128, DEFB129, DEFB131A, DEFB132, DEFB134, DEFB135, DHX58, DMBT1, ECSIT, EIF2AK2, ELF4, F12, F2RL1, FADD, FBXO9, FCER1G, FER, FES, FGA, FGB, FGR, FRK, FYN, GATA3, GPER1, GRAP, GRAP2, GRB2, GSDMD, GZMM, HAVCR2, HERC5, HLA-E, HMGB1, HMGB2, HMGB3, IFI16, IFIH1, IFIT5, IFNA1, IFNA10, IFNA14, IFNA16, IFNA17, IFNA2, IFNA21, IFNA4, IFNA5, IFNA6, IFNA7, IFNA8, IFNE, IFNL1, IFNL2, IFNL3, IFNL4, IFNW1, IGL, IGLL1, IGLL5, IKBKB, IKBKE, IKBKG, IL1RAP, IL23A, IL27, IL34, IL36A, IL36B, IL36G, IL36R, IL36RN, IPO7, IRAK4, IRF7, IRGM, ITCH, ITK, JAK1, JAK2, JAK3, JCHAIN, KIR2DS1, KIR2DS2, KIR2DS4, KIR2DS5, KIR3DS1, KLRC2, KLRD1, KLRG1, KLRK1, KRT16, LBP, LCK, LCN2, LGALS3, LGR4, LILRA5, LOC102724971, LY86, LY9, LY96, LYN, MALT1, MAP3K5, MAP4K2, MARCO, MATK, MAVS, MBL2, MID2, MIF, MR1, MSRB1, MST1R, MX1, MX2, NAIP, NCF1, NCF2, NCR2, NFKB1, NFKB2, NLRC4, NLRC5, NLRP1, NLRP10, NLRP2, NLRP2B, NLRP3, NLRP6, NLRX1, NOD1, NOD2, NR1H4, NRROS, OTULIN, PADI4, PCBP2, PGLYRP1, PGLYRP2, PGLYRP3, PGLYRP4, PIK3CD, PIK3CG, PML, POLR3A, POLR3B, POLR3C, POLR3D, POLR3E, POLR3F, POLR3G, POLR3H, POLR3K, PPARG, PPP1R14B, PRDM1, PRKD1, PSTPIP1, PTK2, PTK2B, PTK6, PTX3, PYCARD, PYDC1, PYDC2, REL, RELB, RIGI, RIOK3, RIPK2, RNASE7, RNF135, RPS27A, S100A12, S100A7, S100A8, S100A9, S100B, SAA1, SARM1, SDHAF4, SEC14L1, SERINC3, SERINC5, SERPING1, SFTPD, SH2D1A, SH2D1B, SIGLEC14, SIGLEC15, SIGLEC16, SIRPB1, SIRT2, SLA, SLA2, SLAMF1, SLAMF6, SLPI, SMPDL3B, SPON2, SRC, SRMS, SRPK1, SRPK2, SSC5D, STING1, STYK1, SUSD4, SYK, TBK1, TBKBP1, TEC, TICAM1, TICAM2, TIPE2, TIRAP, TKFC, TLR1, TLR10, TLR2, TLR3, TLR4, TLR5, TLR6, TLR7, TLR8, TLR9, TNK1, TNK2, TOLLIP, TRAF3, TREM1, TREM2, TREML1, TRIL, TRIM10, TRIM11, TRIM13, TRIM14, TRIM15, TRIM21, TRIM25, TRIM26, TRIM27, TRIM28, TRIM31, TRIM32, TRIM35, TRIM4, TRIM5, TRIM59, TRIM62, TRIM8, TYK2, TYROBP, UBA52, UBB, UBC, UNC93B1, VNN1, YES1, ZAP70, ZBP1, ZBTB1, ZC3HAV1, ZNF683

Column: 144140_1_supp_312073_ppn3kc.xlsx-Sheet1-Neutrophil_Degranulation
Caption: Supplemental Table S5
Genes (480): A1BG, ABCA13, ACAA1, ACLY, ACP3, ACTR10, ACTR1B, ACTR2, ADA2, ADAM10, ADAM8, ADGRE3, ADGRG3, AGA, AGL, AGPAT2, AHSG, ALAD, ALDH3B1, ALDOA, ALDOC, ALOX5, AMPD3, ANO6, ANPEP, ANXA2, ANXA3, AOC1, AP1M1, AP2A2, APAF1, APEH, APRT, ARG1, ARHGAP45, ARHGAP9, ARL8A, ARMC8, ARPC5, ARSA, ARSB, ASAH1, ATAD3B, ATG7, ATP11A, ATP11B, ATP6AP2, ATP6V0A1, ATP6V0C, ATP6V1D, ATP8A1, ATP8B4, AZU1, B2M, B4GALT1, BIN2, BPI, BRI3, BST1, BST2, C1orf35, C3, C3AR1, C5AR1, C6orf120, CAB39, CALML5, CAMP, CAND1, CANT1, CAP1, CAPN1, CAT, CCT2, CCT8, CD14, CD177, CD300A, CD33, CD36, CD44, CD47, CD53, CD55, CD58, CD59, CD63, CD68, CD93, CDA, CDC50A, CDK13, CEACAM1, CEACAM3, CEACAM6, CEACAM8, CEP290, CFD, CFP, CHI3L1, CHIT1, CHRNB4, CKAP4, CLEC12A, CLEC4C, CLEC4D, CLEC5A, CMTM6, CNN2, COMMD3, COMMD9, COPB1, COTL1, CPNE1, CPNE3, CPPED1, CR1, CRACR2A, CREG1, CRISP3, CRISPLD2, CSNK2B, CST3, CSTB, CTSA, CTSB, CTSC, CTSD, CTSG, CTSH, CTSS, CTSZ, CXCL1, CXCR1, CXCR2, CYB5R3, CYBA, CYBB, CYFIP1, CYSTM1, DBNL, DDOST, DDX3X, DEFA1, DEFA4, DEGS1, DERA, DGAT1, DIAPH1, DNAJC13, DNAJC3, DNAJC5, DNASE1L1, DOCK2, DOK3, DPP7, DSC1, DSG1, DSN1, DSP, DYNC1H1, DYNC1LI1, DYNLL1, DYNLT1, EEF1A1, EEF2, ELANE, ENPP4, EPX, ERP44, FABP5, FAF2, FCAR, FCER1G, FCGR2A, FCGR3B, FCN1, FGL2, FGR, FLG2, FOLR3, FPR1, FPR2, FRK, FRMPD3, FTH1, FTL, FUCA1, FUCA2, GAA, GALNS, GCA, GDI2, GGH, GHDC, GLA, GLB1, GLIPR1, GM2A, GMFG, GNS, GOLGA7, GPI, GPR84, GRN, GSDMD, GSN, GSTP1, GUSB, GYG1, HBB, HEBP2, HEXB, HFE, HGSNAT, HK3, HMGB1, HMOX2, HP, HPSE, HRNR, HSP90AA1, HSP90AB1, HSPA1A, HSPA1B, HSPA6, HSPA8, HUWE1, HVCN1, IDH1, IGF2R, ILF2, IMPDH1, IMPDH2, IQGAP1, IQGAP2, IRAG2, IST1, ITGAL, ITGAM, ITGAV, ITGAX, ITGB2, JUP, KCMF1, KCNAB2, KPNB1, KRT1, LAIR1, LAMP1, LAMP2, LAMTOR1, LAMTOR2, LAMTOR3, LCN2, LGALS3, LILRA3, LILRB2, LILRB3, LPCAT1, LRG1, LRRC7, LTA4H, LTF, LYZ, MAGT1, MAN2B1, MANBA, MAPK1, MAPK14, MCEMP1, MGAM, MGST1, MIF, MLEC, MME, MMP25, MMP8, MMP9, MNDA, MOSPD2, MPO, MS4A3, MVP, NAPRT, NBEAL2, NCKAP1L, NCSTN, NDUFC2, NEU1, NFAM1, NFASC, NFKB1, NHLRC3, NIT2, NME2, NPC2, NRAS, OLFM4, OLR1, ORM1, ORM2, ORMDL3, OSCAR, OSTF1, P2RX1, PA2G4, PADI2, PAFAH1B2, PDAP1, PDXK, PECAM1, PFKL, PGAM1, PGLYRP1, PGM1, PGM2, PGRMC1, PIGR, PKM, PKP1, PLAC8, PLAU, PLAUR, PLD1, PLEKHO2, PNP, PPBP, PPIA, PPIE, PRCP, PRDX4, PRDX6, PRG2, PRG3, PRKCD, PRSS2, PRSS3, PRTN3, PSAP, PSEN1, PSMA2, PSMA5, PSMB1, PSMB7, PSMC2, PSMC3, PSMD1, PSMD11, PSMD12, PSMD13, PSMD14, PSMD2, PSMD3, PSMD6, PSMD7, PTAFR, PTGES2, PTPN6, PTPRB, PTPRC, PTPRJ, PTPRN2, PTX3, PYCARD, PYGB, PYGL, QPCT, QSOX1, RAB10, RAB14, RAB18, RAB24, RAB27A, RAB31, RAB37, RAB3A, RAB3D, RAB44, RAB4B, RAB5B, RAB5C, RAB6A, RAB7A, RAB9B, RAC1, RAP1A, RAP1B, RAP2B, RAP2C, RETN, RHOA, RHOF, RHOG, RNASE2, RNASE3, RNASET2, ROCK1, S100A11, S100A12, S100A7, S100A8, S100A9, S100P, SCAMP1, SDCBP, SELL, SERPINA1, SERPINA3, SERPINB1, SERPINB10, SERPINB12, SERPINB3, SERPINB6, SIGLEC14, SIGLEC5, SIGLEC9, SIRPA, SIRPB1, SLC11A1, SLC15A4, SLC27A2, SLC2A3, SLC2A5, SLC44A2, SLCO4C1, SLPI, SNAP23, SNAP25, SNAP29, SPTAN1, SRP14, STBD1, STING1, STK10, STK11IP, STOM, STXBP2, STXBP3, SURF4, SVIP, SYNGR1, TARM1, TBC1D10C, TCIRG1, TCN1, TICAM2, TIMP2, TLR2, TMBIM1, TMC6, TMEM179B, TMEM63A, TMT1A, TNFAIP6, TNFRSF1B, TOLLIP, TOM1, TRAPPC1, TRPM2, TSPAN14, TTR, TUBB, TUBB4B, TXNDC5, TYROBP, UBR4, UNC13D, VAMP2, VAMP7, VAMP8, VAPA, VAT1, VCL, VCP, VNN1, VPS35L, XRCC5, XRCC6, YPEL5

Column: 144140_1_supp_312073_ppn3kc.xlsx-Sheet1-Immune_Response
Caption: Supplemental Table S5
Genes (310): ACKR2, ACKR4, ADAMDEC1, AIM2, AIRE, APLN, AQP9, ATP6V0A2, BMP6, BMPR1A, C1QBP, C1QC, C1R, C3, C5AR1, C8A, C8B, CCL18, CCL19, CCL20, CCL21, CCL22, CCL23, CCL24, CCL25, CCL27, CCL28, CCL4, CCR1, CCR10, CCR2, CCR4, CCR5, CCR6, CCR7, CCR8, CCR9, CD164, CD1A, CD1E, CD27, CD274, CD276, CD4, CD40, CD7, CD70, CD79B, CD86, CD8A, CD8B, CD96, CEACAM8, CEBPB, CEBPG, CERT1, CFP, CHIA, CHIT1, CHST4, CHUK, CIITA, CLNK, CMKLR1, CNIH1, CNR2, CR2, CRHR1, CRIP1, CSF2, CSF3, CST7, CTLA4, CTSC, CTSG, CTSS, CTSW, CX3CL1, CXCL1, CXCL10, CXCL11, CXCL12, CXCL13, CXCL14, CXCL2, CXCL3, CXCL5, CXCL6, CXCL8, CXCL9, CXCR5, CYP11B1, CYSLTR2, DEFA1, DEFB1, DEFB4A, DPP8, EDA, ELP1, ENDOU, ENPP1, ENPP2, ENPP3, ETS1, EXOSC9, FAS, FASLG, FCAR, FCGR1A, FCGR2B, FCGR2C, FCGR3A, FCGR3B, FTH1, FYB1, GBP2, GBP6, GEM, GPR183, GPR65, GTPBP1, GZMA, GZMH, HAMP, HFE, HLA-DMA, HLA-DMB, HLA-DOA, HLA-DOB, HLA-DPA1, HLA-DQA1, HLA-DQA2, HLA-DQB1, HLA-DQB2, HLA-DRA, HLA-DRB4, HRH2, ICOS, IFI6, IFITM2, IFITM3, IGF1R, IGLL1, IGSF6, IK, IKBKE, IKBKG, IL10RB, IL12A, IL13, IL15, IL16, IL17A, IL17B, IL18, IL18R1, IL18RAP, IL19, IL1A, IL1B, IL1R1, IL1R2, IL1RAP, IL1RN, IL2, IL21, IL27RA, IL2RA, IL2RG, IL3, IL32, IL33R, IL36A, IL36B, IL37, IL38, IL4, IL4R, IL5, IL7R, IL9, IRAK1BP1, IRF8, ITGAD, JCHAIN, KIR2DL1, KIR2DL3, KIR2DS1, KIR2DS2, KIR2DS5, KIR3DL1, KIR3DS1, LAT, LAX1, LCP2, LIF, LILRB2, LST1, LTB, LTB4R, LTBR, LY75, MADCAM1, MAP3K14, MAP4K2, MBP, MR1, MS4A2, MYL11, NCF4, NCR3, NECTIN1, NFIL3, NGFR, NOTCH1, NRROS, OPRD1, OPRK1, OSM, OTUD7A, OTUD7B, PDCD1LG2, PELI1, PELI2, PELI3, PF4, PF4V1, PGLYRP1, PKHD1L1, PNP, PPBP, PRELID1, PRG4, PRKRA, PTAFR, PTGDR2, PTGER4, PXDN, RAG1, RELT, RFX1, RGS1, S1PR4, SAMHD1, SBSPON, SECTM1, SEMA3C, SEMA4D, SEMA7A, SERPINB9, SH2D6, SLPI, SMAD3, SMAD6, SP2, SPN, SUSD2, TAPBP, TCF12, TCF7, TENM1, TGFBR3, THBS1, TINAG, TINAGL1, TLR1, TLR10, TLR2, TLR4, TLR6, TMIGD2, TNFAIP1, TNFRSF10A, TNFRSF10B, TNFRSF10C, TNFRSF10D, TNFRSF11B, TNFRSF14, TNFRSF18, TNFRSF1A, TNFRSF1B, TNFRSF21, TNFRSF25, TNFRSF4, TNFRSF6B, TNFRSF8, TNFRSF9, TNFSF10, TNFSF11, TNFSF12, TNFSF12-TNFSF13, TNFSF13, TNFSF13B, TNFSF14, TNFSF15, TNFSF4, TNFSF8, TNFSF9, TRA, TRB, TRIM22, VAV1, VIPR1, VPREB1, VPREB3, VTN, WAS, XBP1, ZAP70, ZEB1

Column: 144140_1_supp_312073_ppn3kc.xlsx-Sheet1-Response_to_Wounding
Caption: Supplemental Table S5
Genes (62): ABHD2, ACHE, ADM, ADORA3, AGER, AIMP1, AURKA, BPTF, CCL13, CCN2, CCR1, CCR2, CDK5, CX3CR1, CYP1A1, DST, F2, F2R, F2RL2, F2RL3, FGF7, FN1, GAP43, GLI1, GRIN2A, GRIN2C, HHEX, HOXB13, ID3, ITGB4, KLK6, KLK8, LYVE1, MAP2K4, MDK, NMNAT1, NMNAT3, NRP1, PATE4, PAX6, PDGFA, PDGFB, PDX1, PLLP, POU5F1, RAC1, RIPOR1, RPS6KB1, SLC1A2, SLC1A3, SOX2, SULF2, TGFB1, TGFB2, TMIGD3, TNC, VASH1, VWF, WNT1, ZFP36, ZFP36L1, ZFP36L2
